Paper: PMC11044415
Source: Rummagene, which extracts columns of genes from supplementary tables. Genes are given as human symbols even where the study used another organism, and not in the table's order.

Column: 13073_2024_Article_1329.nxml-Table_1-Gene; 13073_2024_1329_MOESM1_ESM.pdf-13-Gene
Genes (11): ATP2B4, COBLL1, FAIM2, FTO, ILRUN, KLF14, LIN7C, LYPLAL1, MAP3K1, MC4R, PRSS16

Column: 13073_2024_1329_MOESM1_ESM.pdf-12-Gene
Genes (12): BTN2A1, COBLL1, FAIM2, FTO, KANSL1, KLF14, LYPLAL1, MC4R, SH3YL1, SNRPC, STX1B, TIPARP
